Source: Rummagene, which extracts columns of genes from supplementary tables. Genes are given as human symbols even where the study used another organism, and not in the table's order.

Genes (25): ACTA1 ACTB ACTN1 ANGPTL6 CALR CAP1 CFL1 FLNA GAPDH GSN MSN MYL6 PARVB PFN1 PGK1 PPIA S100A9 SH3BGRL3 TAGLN2 TLN1 TPM3 TPM4 VASP VCL YWHAZ
Column: 41598_2018_Article_24640.nxml--Gene_symbol
Caption: The relationships between each birth size indicator and all 98**2**  Plasma proteins differentially abundant between children born with small head size and children born with normal head size (head circumference-for-age z-scores < −2 or ≥ −2), q < 0.05ANGPTL6YWHAZTLN1ACTN1TAGLN2SH3BGRL3TPM4MSNTPM3PGK1GAPDHS100A9CFL1CAP1ACTA1GSNVASPMYL6CALRPFN1FLNAPPIAPARVBVCLACTB

Paper: PMC5913316
